Source: Rummagene, which extracts columns of genes from supplementary tables. Genes are given as human symbols even where the study used another organism, and not in the table's order.

Genes (28): AKAP13 AREG ARHGEF12 BMP2 BMP6 BMP7 CDC42 CDKN1A DUSP4 EFNA5 EIF2AK3 EPS15L1 FLNA FOS GDF15 HBEGF IGF1R JUN NAMPT NR4A1 PPP1R15A RICTOR SKIL SMAD3 SQSTM1 TGIF1 TNRC6B TP53
Column: mmc2.xlsx-Sheet1-source
Caption: Supplementary data 2

Genes (20): ARHGEF12 BMP6 BMP7 CDC42 EPS15L1 FLNA FOS GDF15 HBEGF IGF1R JUN NR4A1 PPP1R15A RICTOR SKIL SMAD3 SQSTM1 TGIF1 TP53 TRIO
Column: mmc2.xlsx-Sheet1-target
Caption: Supplementary data 2

Genes (34): AKAP13 AREG ARHGEF12 BMP2 BMP6 BMP7 CDC42 CDKN1A DUSP4 EFNA5 EIF2AK3 EPS15L1 EREG FKBP1A FLNA FOS GDF15 HBEGF IGF1R JUN NAMPT NR4A1 PDK4 PPP1R15A RICTOR RTN4 SKIL SMAD3 SQSTM1 TGIF1 TNRC6B TP53 TRIO VEGFA
Column: mmc1.xlsx-SWISSPROT-TAREGT-PREDICTION-OFFICIAL_GENE_SYMBOL
Caption: Supplementary data 1

Genes (31): AKAP13 AREG ARHGEF12 BMP2 BMP6 BMP7 CDC42 CDKN1A DUSP4 EFNA5 EIF2AK3 EPS15L1 FLNA FOS GDF15 HBEGF IGF1R JUN NAMPT NR4A1 PDK4 PPP1R15A RICTOR RTN4 SKIL SMAD3 SQSTM1 TGIF1 TNRC6B TP53 TRIO
Column: mmc1.xlsx-Common_Genes-Gene_stable_ID; mmc1.xlsx-Common_Genes-Gene_Symbol
Caption: Supplementary data 1

Genes (29): AKAP13 AREG ARHGEF12 BMP2 BMP6 BMP7 CDC42 CDKN1A DUSP4 EFNA5 EIF2AK3 EPS15L1 FLNA FOS GDF15 HBEGF IGF1R JUN NAMPT NR4A1 PPP1R15A RICTOR SKIL SMAD3 SQSTM1 TGIF1 TNRC6B TP53 TRIO
Column: mmc3.xlsx-Sheet1-name
Caption: Supplementary data 3

Paper: PMC10329161
